Paper: PMC5503581
Source: Rummagene, which extracts columns of genes from supplementary tables. Genes are given as human symbols even where the study used another organism, and not in the table's order.

Column: oncotarget-08-38902-s002.docx-0-Target
Caption: not provide data of miR-4786. 327 target genes predicted by both tools were extracted (**Supplementary Table 1**)
Genes (325): SLA, MAPK1, TMEM181, DNAJC21, HASPIN, SIAH2, FPR1, ZDHHC8, RLF, USP47, MPP7, COL16A1, TRIM17, ZC3HAV1, SCN3B, RAN, TFDP2, ARHGEF18, ATP6V0E1, NUDT7, KCTD10, RBM27, XRN1, URGCP, ZSCAN12, RNF24, MYO10, ARF3, MAVS, DTWD2, SP8, GGA2, PAK2, RRP8, GDPD1, GRID1, SFR1, ZNF654, FYTTD1, IL1A, LIN28A, SENP1, SLFN5, AGXT, ATXN7, LDLR, CTSS, PBX1, DOCK11, JOSD1, FAM89A, PLEKHG4B, IL17REL, C18orf32, PAICS, APP, POLI, ZNF148, ZNF273, TLCD5, OSBPL2, NDRG4, RBM28, ALG14, NOA1, ZNF468, SFT2D2, BZW1, E2F7, EXOSC2, FNDC3B, ZNF667, CCSER2, ELOA, PURB, AKAP5, LRTOMT, CREB1, KLF2, ZNF714, PAPOLG, ZFX, ZSWIM7, ATXN3, TMEM71, ARSB, MAPKAPK5, NFATC2IP, WEE1, MICA, LRP3, SMAD7, QPCTL, MCCC2, PAK4, ORAI2, EHD1, ATMIN, HDIP1, TIAL1, RABGEF1, MTURN, HAUS5, MOB3A, FGG, KIF3B, PLCL2, RUNX1, AKIRIN1, ZFHX4, BEND3, SSX2IP, ZNF324B, ELOVL7, MRO, PTGES3L, HS6ST1, TMEM170B, LRRC8D, SLC25A34, KPNA4, PHF3, TLE3, PEX2, ELP3, AEN, EMX2, ALG10B, CA6, SCML2, EEIG1, GRM5, EGR1, DCTN6, ACOT13, ENAH, STX6, FIGN, RNF115, WHAMM, YWHAE, HEATR3, SENP2, DYRK2, BICD2, CBFA2T2, RPS6KB1, TAF9B, DNAJC13, CEP97, MBOAT1, NBPF12, RASSF1, GGCX, USP6NL, KPNA6, SOCS2, COX6A1, PDXK, ARPIN-AP3S2, ZNF573, SLC10A6, MMP17, BLOC1S5, MORN4, AFF2, RAD51, SLC7A6OS, SPP1, AGXT2, CD80, GPSM1, PNPO, LMTK2, TGIF2, FOSL2, C1orf50, RIMKLB, ROBO1, PDE11A, ZNF460, ZNF280B, LZIC, COX6B1, CALHM5, UBE2D3, INO80, SLC25A24, ORC6, MAGI3, ECT2L, PHAX, ZDHHC3, ERLIN2, ZNF292, GSPT1, ZNF431, PCDHB11, SF3B3, LIF, NUP205, DCUN1D5, MOB1B, ZNF652, IHO1, GOSR1, AP3S2, NOVA1, GTF3C6, CNNM2, SSBP2, KLHL11, SIK3, SNN, RAB3GAP1, GRK2, GTF2F1, NT5DC3, WDR13, TBC1D19, UBE2B, ZNRF3, TRIM45, PRR12, PDHX, MAPT, VPS8, UNC5A, ZNF486, DGCR2, IFNE, SH3RF2, TRAF6, GHITM, MAST3, SIPA1L2, SIRAL2, MAG, DNAJC10, ENPP1, MTFMT, DORIP1, CRPPA, ADAM19, S1PR2, OGFRL1, TMEM59, WDR77, OSBPL8, TCEA3, GNL3L, FZD1, SAMD12, ARL1, PCYT2, TNFRSF10B, PM20D2, OTUD3, YTHDC1, SLC1A4, FMR1, AK3, ADAM11, CCN1, BAG4, CGAS, GOLGA1, RFX2, POU3F2, C14orf180, ITPRIPL2, AHNAK, GFPT1, THBS4, MSMO1, MMP16, APOC3, ESD, CUL5, TOGARAM1, AHCYL2, FHIP1A, PHACTR4, TBL1XR1, MCUR1, TTPAL, SANBR, TBC1D15, CLCC1, LUZP2, CDH8, AMDHD2, HMGB2, WASF3, ZSCAN22, LHX4, MIGA2, PRIMA1, ZNF554, PAPLN, PDE6D, CRNKL1, CCNQ, AOPEP, KLHL3, CPT1A, IFNGR2, ELAVL2, ABCF3, RASSF6, SAMD8, FLT1, PEX26, NRXN3, CNOT1, HOXD3, NRAS, WASF1, ALG13, ZDHHC7, PRKAR2A, ZZZ3, ZNF264, KAT2B, ATP1B1

Column: oncotarget-08-38902.nxml--Target
Caption: Target genes of mir-181c, mir-14**6**  Part of target genes of three miRNAsYWHAEMORN4TTPALAPPRNF115CA6IL17RELTBC1D15COX6A1UBE2D3COX6A1P2LRTOMTTCEB3TRIM17
Genes (15): BEND3, FIGN, PLCL2, IL1A, MTURN, BAG4, ZNF667, HMGB2, LIN28A, HDIP1, RABGEF1, RLF, FLT1, SPP1, LRRC8D

Column: oncotarget-08-38902.nxml--Target_1
Caption: Target genes of mir-181c, mir-14**6**  Part of target genes of three miRNAsYWHAEMORN4TTPALAPPRNF115CA6IL17RELTBC1D15COX6A1UBE2D3COX6A1P2LRTOMTTCEB3TRIM17
Genes (15): ROBO1, SCN3B, WASF3, GOSR1, NOVA1, TRAF6, MMP16, CALHM5, ZNF148, FZD1, CD80, POU3F2, ZNRF3, NRAS, SIAH2

Column: oncotarget-08-38902.nxml--Target_2
Caption: Target genes of mir-181c, mir-14**6**  Part of target genes of three miRNAsYWHAEMORN4TTPALAPPRNF115CA6IL17RELTBC1D15COX6A1UBE2D3COX6A1P2LRTOMTTCEB3TRIM17
Genes (13): COX6A1, CA6, TBC1D15, YWHAE, TRIM17, UBE2D3, MORN4, RNF115, IL17REL, LRTOMT, TTPAL, ELOA, APP
